Source: Rummagene, which extracts columns of genes from supplementary tables. Genes are given as human symbols even where the study used another organism, and not in the table's order.

Genes (220): A1CF ACER3 ACIN1 ACTB ADA AKAP6 ALDOA ALOX15 ANAPC5 ANKFY1 AP1M1 AQP2 AREG ARF5 ARPC1B ASB7 ASTL ATP5IF1 ATP8A2 AURKAIP1 B4GALT1 BATF BMPR1B BRINP3 C1S CADM1 CARD10 CCDC80 CCL19 CCNG2 CCR10 CD36 CDC45 CEACAM5 CENPQ CFH CLDN3 CNTN3 COA3 CORO1C CSF1 CSPG4 CXCL3 DCXR DDX19B DEFB108B DLGAP4 DMGDH DNAJB14 DYSF ECSIT EDN1 EFCAB8 EPB41L3 EPB41L5 ESPL1 ESYT1 ESYT3 ETV4 FAM168B FAM184A FAM219A FAM241B FKBP15 FN1 FOXG1 FRMD5 FZD7 FZD9 GABRA6 GALNT3 GDF15 GDPD2 GGT1 GHITM GHRHR GPM6B GSTM3 GSTZ1 GXYLT2 HLA-DOA HLA-DQA1 HMOX1 HSCB HSPA9 HTRA2 HUWE1 IER5 IFI16 IFIT5 IFNL2 IGL IL17RE IL1RAPL2 IRX2 ITPR1 IVD JAZF1 KCNN4 KLKB1 L3HYPDH LAMA3 LAPTM4A LCK LDLR LGR5 LUC7L LZTFL1 MACIR MAP4K4 MBL2 MBP MECOM MED23 MICB MIF MLNR MRPL36 MRPS10 MRPS18B MUC17 MYO1D NDUFB2 NEDD4L NEU1 NFKB2 NGF NOVA1 NOX4 NR1H2 NRP1 NRXN3 NUDC OFD1 OR1L1 OR6C4 P2RX5 PANK3 PARK7 PARP1 PARVA PCBP4 PCDHA13 PDK2 PHYHIP PKN1 PLOD2 POLG POLR2G PPARG PPARGC1A PRPSAP1 PSMA7 PSTPIP2 PYDC1 RAB28 RAB3A RAB4B RAB7B RALB RAN RANBP9 RCOR2 RELA RFX3 RINT1 RND3 ROMO1 RPL10 RPL23A RPUSD4 RXFP2 SAMHD1 SCARB1 SELPLG SERPINB7 SERPINE1 SGMS1 SHH SIX1 SLC25A28 SLC25A3 SLC25A31 SLC2A4 SLC39A6 SMURF1 SNCB SNRPD2 SNX2 SORL1 SPEF2 SPHK2 SRF SRI SSH2 STX11 SURF1 TAB2 TGFB2 THBD TIE1 TIMM21 TIMM22 TMEM143 TMEM92 TMTC4 TNFRSF10C TOLLIP TOP1 TSC22D1 TTC39C UBE2Z VAT1 VPS13D VWA5A WAPL WIPF1 WNK4 WWTR1 ZNF185
Column: EMS117977-supplement-Supplementary_Data2.xlsx-6235_preselected_GeneSets-Unnamed_378
Caption: run the final BubbleMap analysis, we used a total of 24 selected gene sets (**Supplementary Data 2**)

Genes (219): ABHD14B ACP2 ADARB2 ADGRF5 ADRB2 AGPS AGT AIMP2 AKAP1 AKAP5 AMD1 APP ARHGAP17 ARPC1B ATOH1 ATP5MC3 ATP7A BCL11B BICD2 C14orf180 C2CD4D C8B CA12 CACNA1A CAPZA3 CARD9 CASTOR1 CCKAR CCL22 CCR1 CD300LG CD3E CD48 CD69 CDC42BPB CKS2 CLCA1 CLDN11 CNTFR COL19A1 COPS6 CPD CPLANE1 CRKL CSF1R CTSD CTSG CXXC4 CYFIP1 CYTH4 DENND5A DEXI DLG4 DLG5 DNAAF1 DPYS DYNLT1 EEA1 EFCAB11 EFNA1 EGFL6 EIF2B4 ELMO2 EMP1 ENAH ENO2 ESYT1 EXOC3 EXOC7 FBXO5 FJX1 FRZB FUS GDF15 GLI2 GRK5 GRP GTF2A1L H2AB3 H2BC12 HENMT1 HM13 HMGB2 HMGXB4 HMOX1 HOXB7 HOXC9 HSD3B1 HSPB9 HSPBP1 HYAL2 IDE IKBKE IL20RA ILKAP IRF5 JAKMIP3 KLK7 KLRC4-KLRK1 KRT18 LCK LEMD3 LMBRD1 LZTS1 MAGEA10 MAP2K2 MAPK10 MDH1 MED13L MED17 MGRN1 MRPL19 MRPL54 MTHFD1L MUC1 MUC21 NCF4 NDUFB6 NEFL NFKBIZ NME1-NME2 NPR2 NUP35 NUP58 P3H3 PAX6 PCGF2 PDP1 PFDN6 PFKFB3 PGRMC1 PIK3CB PKM PLGRKT PLP2 PLPPR4 PM20D1 POSTN PPBP PRB3 PRMT1 PRRX2 PSD PSMA5 PSMB10 RAB43 RAC1 RAET1L RARA RBBP6 RBMS3 RIPK4 RNASEH2C RNF122 RNF207 RNF32 RORA SAMHD1 SCNN1G SCUBE2 SERPINB8 SETD6 SFXN1 SHH SLC16A4 SLC18A1 SLC25A22 SLC25A37 SLC25A4 SLC26A3 SLC26A4 SLC34A2 SLC4A7 SMAD3 SMAD5 SMAGP SMARCA2 SNRPB SNX25 SOX11 SPEN SPNS1 SSC5D STK16 SYN2 SYNJ1 SYTL2 TAAR8 TARDBP TAS2R4 TBR1 TBX2 TEK TGFB3 TLR2 TNFAIP8 TNS4 TP53INP2 TPR TPRKB TRDN TRIM5 TSC1 TSLP TUB TUG1 UBE2L3 VPS11 VSIR VTI1B WDR1 XCL2 XKR4 YES1 ZC3H15 ZCWPW2 ZNF233 ZNF79 ZPR1
Column: EMS117977-supplement-Supplementary_Data2.xlsx-6235_preselected_GeneSets-Unnamed_379
Caption: run the final BubbleMap analysis, we used a total of 24 selected gene sets (**Supplementary Data 2**)

Genes (218): ABCC1 ABL1 ACAD8 ADAMTS20 ADCY9 AGAP1 AGER AHNAK ALDOA APBA3 ARPC1A ARRDC3 ARSB ARSJ ASPA ASRGL1 ATG16L1 ATG5 ATP6AP2 BIRC3 BMP4 BTG1 BTK CALML4 CBLB CCDC102A CCL20 CD2 CDK7 CENPK CLTCL1 CLU COL15A1 COX4I1 CPD CPQ CS CSF1R CSRP1 CTSA CTSB CTSL CYP4F2 DCAF13 DCP2 DDX3Y DLG1 DMD DNAJC6 ECH1 EDEM1 EIF2AK2 EMP1 ENKUR EPO ERICH3 ETV1 FAM53B FARS2 FGFBP3 FGFR2 FKRP FLRT3 FN1 FXYD2 GABRP GATA6 GGCT GIMAP5 GJB6 GMDS GNA14 GNAI3 GOLGA2 GOLGA4 GOSR1 GRAMD2B GRIA4 GRPR GSTZ1 GULP1 H2BC11 HERC2 HGS HIRA HMGA2 HSD3B2 IGF1R IL12B IL12RB1 IL20RA ITGA6 ITPR1 JARID2 JHY KCNJ11 KCNJ14 KCNK7 KCNQ3 KHSRP KPNA4 KRIT1 KRT23 LAT LCN2 LEFTY2 LENG9 LEP LMOD2 MALL MAZ MED26 MIS12 MMEL1 MMP25 MRC2 MUC12 MYCBP2 MYL12A MYO10 MYOG NACC2 NCAN NDUFA1 NFAT5 NOVA1 NPHP4 OR6C65 PATJ PHB1 PIK3R1 PKD2 PLCG1 PODNL1 PRDX4 PRKCQ PRR15 PRRT1 PSMC3 PTEN PTPRK PTPRQ PTPRS RAB6B RACK1 RBCK1 RBMS1 RFC2 RIPOR1 RNF149 RPL18 RPL22L1 RPN1 RPS26 RPS27A RPS6KA1 RPS6KA3 RTKN RUNX1T1 RYBP SCAF8 SCP2 SCUBE1 SDCCAG8 SEC31B SELENOV SEMA7A SERPINB9 SFRP2 SGK1 SLC25A39 SLC27A5 SLC31A1 SLC35A4 SLC6A13 SMCR8 SNX8 SOCS6 SOD1 SPSB3 SQLE STAP1 STXBP2 SUFU SUOX TAF1D TAS1R3 TCEAL3 TET2 TFPI THRA TIMM23 TIMM50 TM9SF3 TMUB1 TNNI2 TOGARAM1 TREX1 TRIM27 TRPC6 TSPAN8 TUBGCP6 UBE2S UBQLN1 VAMP2 VASH1 VCL VIPR1 VPREB1 VPS41 WBP2 WDR44 WIPF3 WLS ZFHX3 ZFP57 ZNF251 ZNF335
Column: EMS117977-supplement-Supplementary_Data2.xlsx-6235_preselected_GeneSets-Unnamed_380
Caption: run the final BubbleMap analysis, we used a total of 24 selected gene sets (**Supplementary Data 2**)

Genes (217): ABHD11 ABTB3 ACVRL1 ADAM33 ADAMTS8 ADCY3 ADH1B ADORA1 AIRIM AK1 ANXA1 APOH AQP3 ARL4C ARL6IP5 ASPH ATOH7 ATP6V1D BAK1 BCL6 BIRC2 BOLL CA1 CARNMT1 CASP10 CD19 CD5 CD59 CDC14A CDH13 CFAP91 CHEK2 CHI3L1 CLDN11 CRHBP CRIM1 CRMP1 CRNKL1 CSNK1G3 CX3CL1 CXCR4 DHCR24 DHRS7 DIAPH2 DIXDC1 DLGAP2 DLST DTX4 EDN2 EEF1A1 EGR2 EIF2S2 ENPP2 EP300 FBXW7 FCER1A FLVCR1 FOXO4 FTSJ3 FUNDC1 G3BP2 GAL3ST3 GARIN5B GBP5 GCNT1 GLI3 GNAI1 GNB1 GPR132 GSN GSTK1 H2BC12L HAUS3 HBG2 HELZ2 HEXB HLA-C HLA-DRB3 HMGN1 HNRNPA3 HNRNPAB HNRNPH1 HNRNPM HTRA2 IFNA21 IL31RA IPO7 ISG20L2 ITGA6 ITGA9 ITGB2 ITIH4 JCHAIN JSRP1 KCNAB1 KCNH7 KCNIP4 KCNJ15 KCNQ2 KRT6A KRT75 LAMA5 LFNG LHX5 LIMS2 LLGL2 LPGAT1 LRRC17 MAP1B MAP1LC3B MAPK14 MARCO MATN2 MBNL1 MBOAT2 MBP MDH2 MED27 MRGPRX2 MRPL17 MRPL45 MRTFA MTX2 MUC13 NDFIP1 NHLH2 NPEPPS NUP42 NXT2 OAS2 OR10P1 OSBPL8 PAK5 PAPSS2 PCDHA11 PCDHA6 PCGF3 PDCD1 PECAM1 PIK3R3 PLA2G4B PLD6 PLIN2 PLXNC1 PPA1 PPOX PRKD3 PSMB2 PSMD8 PSME3IP1 PTPN21 PYROXD1 QRFPR QTRT1 RAB38 RANBP1 RAP1GAP RFESD RGL2 RHOA RNF180 ROBO1 RPL19 RPL22L1 RPL24 RPL27A SAMM50 SDHB SELENOS SERPINC1 SGPP2 SH3BP1 SIGIRR SIRPB1 SLC1A1 SLC25A16 SLC27A1 SLC38A4 SLC3A1 SLC40A1 SMAD3 SNX5 SOCS2 SOCS5 SOX21 SPEN SPICE1 SPINK14 SPPL3 SRC SRP68 SS18L2 STARD13 STAT3 SUCLA2 TBX3 THBD TIMM17A TMEM151B TMEM41A TNFSF18 TNK2 TOB2 TPT1 TPX2 TRIM34 TRMT11 TTYH3 UBE2H UBE2QL1 UQCRFS1 UXS1 VCAM1 XKR6 ZBTB14 ZCCHC14 ZNF608
Column: EMS117977-supplement-Supplementary_Data2.xlsx-6235_preselected_GeneSets-Unnamed_381
Caption: run the final BubbleMap analysis, we used a total of 24 selected gene sets (**Supplementary Data 2**)

Genes (216): ABCG4 ACTL9 ADRB2 AGFG1 AGXT AKAP12 AMN ANKRD1 ANXA1 ANXA7 APOB APP AQP1 AREG ARHGAP32 ARPC2 ARRB2 ATXN10 BAALC BCAP31 BIN1 BMP7 BRDT CA7 CACNA1A CAPG CAPN7 CASP8 CCDC116 CCNC CD68 CD9 CDC123 CDK12 CFL2 CHCHD4 CHL1 CLIC4 CLIP3 CNIH2 CNN3 CNTN2 CNTNAP3 CORO1B CPEB4 CPNE7 CRK CSDE1 CSN2 CSPP1 CSTF3 CXCL1 CYBRD1 DDAH2 DEFB125 DEPP1 DERL1 DHRS7 DLAT DOCK8 DPT DSN1 E2F1 EFCAB14 EGR1 ESPNL F2RL1 FADD FASLG FASTK FCHSD2 FGFR1 GAB2 GALNT3 GATA1 GATD3 GCG GIGYF1 GJD4 GLRA3 GLRX5 GOLT1A GOT2 GPRC5A GRM5 GRXCR1 HECA HIVEP3 HLA-DQB1 HNMT HNRNPM HOMER3 HPGD HPS5 HSPA5 HSPD1 HYAL2 IFNA1 IL11 IL36A IQGAP3 IQSEC2 ITPR3 KANK1 KCNIP3 KCNJ13 KCNT2 KRT85 LCP2 LGMN LHX6 LILRB1 MAPK7 MCFD2 MED7 MMRN1 MPC2 MRPS14 MRPS5 MTARC1 MTMR2 MUC15 MYO1B MYO5A MYO7A NASP NDUFB5 NFATC3 NIPAL4 NKD1 NKPD1 NKX2-2 NOTCH4 NRGN NRP2 NSF NTHL1 OBSCN OR5W2 OTOF PALS1 PAPPA PARP4 PBX4 PFN1 PIGP PISD POMT1 POSTN PPBP PPP1CC PRKCA PROK1 PROKR2 PTGER3 PUS7L RAB34 RBM4B RHOA RNF139 RNF220 ROMO1 RORA RORB RPL36 RPL37 RPS3 RRAGD RUFY3 RUVBL1 SAMHD1 SDC2 SELENOP SERPINA5 SERPIND1 SET SH3RF3 SIT1 SLC38A12 SLC39A4 SLC43A2 SLC4A1 SLCO4C1 SMCP SOCS3 SOCS5 SPAG6 SPNS2 SPPL3 SRSF6 STOML1 STOML2 SUOX SYK SYVN1 TEX2 THBS1 TIMP1 TMEM106B TMEM176B TMT1B TRIM63 TWF2 UBP1 UQCC3 VAMP5 VDAC2 VEGFD VPS16 VSIG2 WDR55 YES1 YIPF2 YWHAH ZFP91 ZNF285
Column: EMS117977-supplement-Supplementary_Data2.xlsx-6235_preselected_GeneSets-Unnamed_382
Caption: run the final BubbleMap analysis, we used a total of 24 selected gene sets (**Supplementary Data 2**)

Genes (217): ABCA3 ACKR5 ACLY ACP2 ACTN1 ADAM10 ADCY8 ADGRB2 ADRB2 AFAP1L1 AFF4 AHR AKAP12 ANKFY1 AOAH APBA1 APPL2 ARHGAP27 ARL6IP6 ARNT2 ASB11 ATP2B4 BAK1 BBOX1 BCAR3 BCAT1 BCKDHA BEST2 BRWD1 C1QTNF3 C1RL CACUL1 CALB1 CAMK2G CCL8 CCNT2 CD276 CD302 CDC42 CDKN1A CERCAM CNR1 CNST COPG1 COX4I2 CTXN3 CYCS CYP2A13 CYRIB DDAH2 EHD4 ELL2 ELP6 ENG EPHA1 ETV5 F12 FAH FAM78A FBXO3 FBXO8 FCSK FGFBP1 FHL1 FHL2 FOS FOXF1 FPGS G3BP1 GABRA3 GALNT6 GATB GDF10 GLS2 GNPNAT1 GNS GPR32 GPX2 GRM3 GTPBP1 GUCA2B HAP1 HCRT HES1 HHAT IFNA7 IFNG IGFBP5 IL16 ITGB1 KCNAB2 KCNV2 KIF23 KLHL6 KLK12 KRT36 LAT LEP LRP1 LRRC4C LRRK2 LYSMD2 MAN2C1 MAP1A MAP3K14 MAP4K3 MCHR2 MLH1 MNAT1 MRPL16 MRPL40 MRS2 MTCH2 MUC16 MYOC NAA20 NAGS NAPSA NCAPH NCKAP1L NDUFS8 NEBL NECAP1 NELL2 NEUROD1 NFE2L1 NFIX NLRP12 NLRP3 NPFFR2 NPTX1 NR1D1 NR3C1 NR4A3 NSG2 OAT OPN3 PARL PGM1 PHB2 PIAS3 PLEC PLEKHA2 PLIN1 PLK1 PLS3 PMPCA PPIH PPM1F PRKCE PROCR PRRX1 PSMA2 PSMB6 PUS7 PYCR1 RAB43 RABL6 RDH12 RELA RHBDL2 RILP ROCK2 ROGDI RORA RPL11 RPL35 RYR2 S100A8 SCIN SDHB SEMA6B SEMA7A SERPINE1 SHANK3 SHROOM2 SLC17A9 SLC25A23 SLC25A24 SLC25A46 SLC26A2 SLC2A4 SLC35D1 SLC38A2 SLC40A1 SMARCAL1 SORL1 SPEN SPTBN1 SRPRA SSNA1 STAT5B STATH STN1 SVIL TEX14 THAP4 THPO TIMM44 TLR7 TMEM59L TMPRSS3 TNFRSF19 TNFSF4 TOMM7 TRAF6 TRIB1 TRIM55 UGGT2 UQCRC1 URGCP VANGL2 VCPKMT WASF2 WDR74 WDTC1 ZMAT5
Column: EMS117977-supplement-Supplementary_Data2.xlsx-6235_preselected_GeneSets-Unnamed_383
Caption: run the final BubbleMap analysis, we used a total of 24 selected gene sets (**Supplementary Data 2**)

Genes (215): A2M ABCA1 ACAP2 ACAT1 ADAT1 ADCY1 ADH1B AGTPBP1 AKR1C1 ALS2 ANXA6 AP2A2 ARAP2 ARPC4 ATG12 ATOSA ATP2B2 ATP7A BACE1 BAD BAMBI BBX BCL11B BIRC6 C1QC CALD1 CASR CAVIN3 CCL1 CCL11 CD24 CD302 CD55 CD9 CIB1 CIRBP CLCF1 CNGA1 CNPY2 COA1 COA3 COL8A1 CREG2 CRY2 CSMD3 CSNK1A1 CSRNP1 CTNNA1 CTNS CUEDC1 CUTA CXCL12 CYP26B1 DHCR7 DMTN DNASE1 DNM1L DPP3 DYNLL1 ELK3 ELMO1 EPHA7 ESM1 F2R FAM111A FCER2 FER FGFBP1 FLCN FOXD1 G3BP1 GAB1 GARIN6 GATD3 GDF15 GIT2 GLG1 GNAI3 GNS GPLD1 GPR183 GRK6 HCRTR1 HES6 HMGA2 HNRNPK HNRNPL HOXA1 HPR IDI1 IGFALS IGSF6 IL10 IL12B IL18 IL1RN IRAK1 ISCU ITGA4 KCTD2 KERA KHDC4 KIF13A KISS1 KLF2 KLHL3 KRT7 LAMTOR5 LIMA1 LIN7C LRRC15 MAP1B MASP1 MED20 MIF MN1 MORC4 MPZL3 MRPL24 MRPS23 MTDH MTF2 MUC17 MYH11 MYL3 MYO1B MYOF N4BP1 NAA25 NDUFS3 NIFK NKX2-3 NKX2-5 NOD2 NUDT2 OLFM4 OLIG1 P2RY11 P2RY2 PARP1 PEX7 PIK3R1 PKDREJ PKP3 PLAGL2 PLPBP POFUT4 POLR2K POSTN PPARA PPFIA3 PPM1F PRDX3 PRR11 PSKH1 PSMB4 PYCR1 RASSF5 REEP5 RFFL RGPD4 RICTOR RNASE2 RNF144A RNPEPL1 RPL38 RPS27A RPS6KA1 RPSA RYR1 S100A14 SARAF SART3 SDHAF3 SERPINE2 SETX SH3GLB2 SLC11A1 SLC13A1 SLC24A4 SLC25A17 SLC26A11 SLC35F3 SLCO4A1 SNX6 SOX1 SOX5 SRPK3 SRXN1 ST13 SULT2B1 TBC1D20 TCTN1 TFAM TIMP1 TIRAP TLR7 TMEM64 TNFRSF10A TRDN TTC7A TUFM TXK UBTF ULK4 UQCRC1 USP14 WFDC1 WNT4 ZACN ZDHHC17 ZFP42 ZNF396 ZNF506 ZNF646
Column: EMS117977-supplement-Supplementary_Data2.xlsx-6235_preselected_GeneSets-Unnamed_384
Caption: run the final BubbleMap analysis, we used a total of 24 selected gene sets (**Supplementary Data 2**)

Genes (210): ABCB6 ABHD11 ACTG2 ADAMTS2 ADRM1 AKAP12 ALDH1A3 ALDOC ANO8 AP1S1 APOE ARHGAP12 ARHGAP25 ARPP19 ATP2A1 BBC3 C1QBP C5AR1 CADM1 CAMK2N2 CAPS CARD8 CARNMT1 CASP5 CCAR2 CCDC144A CD164 CD27 CD36 CDC23 CHIA CHMP2B CHRNA3 CHRNB1 CNIH2 CNOT1 CNPY3 COLQ COX11 COX7A2L CREBRF CSRNP1 CTNND2 CYP1B1 DACT3 DCTN1 DDI2 DEFB131A DEFB134 DOCK4 DSCAM EMP1 ETV1 EVI2B FAM169A FGF14 FGF5 FLG2 FOXM1 FRMD4B FUT6 GAD2 GIPC2 GLIPR1L1 GNB1L GPC4 GPRASP1 H3C8 HCCS HCRTR2 HIPK1 HLA-A HLA-C HNRNPH3 HSPA4L IGSF6 IL1A IL1B IMPG1 IQGAP1 ITGAV ITPKA JMJD1C KCNE5 KCNJ2 KHDRBS1 KISS1R KLF5 KNCN LARS1 LCMT1 LEMD2 LIMK2 LMO4 LRCH2 LSAMP LTB4R MAP2K3 MAPK7 MDM2 MEIS1 MERTK MEST MICU1 MINAR1 MLKL MME MMGT1 MMP1 MTOR MUC19 MX2 MYH7 MYO16 MYT1 NAT8 NDUFA13 NDUFS8 NDUFV3 NFKBIZ NPEPPS NRXN1 OGFRL1 OPHN1 OR10T2 P2RY2 PCDHA7 PCDHGB6 PCSK5 PDE3A PDLIM1 PECAM1 PHF21B PIEZO1 PITX1 PLA2G1B PLD1 PLEKHH2 PLIN2 POU2F2 PPP5C PREB PRELP PRKACA PSEN2 PSMB7 PTP4A2 PTPN11 PTPRCAP PTS QRICH1 R3HDM1 RASSF5 RAVER1 RBM47 RC3H1 RHOH RNASE7 RPRD2 RPS3 RPS5 RRM2 RRP12 SACK1A SCOC SDC4 SERPINE3 SERPING1 SFPQ SFRP1 SLBP SLC22A16 SLC24A1 SLC25A40 SLC26A3 SLC2A11 SLC31A1 SLC44A2 SLC44A5 SLC6A12 SLITRK1 SOX2 SOX6 SPA17 SPARC SSBP1 SSH1 SYNRG SYT9 TBC1D20 TGDS TGM1 TIGAR TJP1 TMEM132E TOM1L1 TP53INP1 TRADD TRPV4 TSPAN32 UBE2J2 USP46 USP6NL VPS28 WEE1 XKR7 ZMYM2 ZNF524 ZNF593 ZNF622
Column: EMS117977-supplement-Supplementary_Data2.xlsx-6235_preselected_GeneSets-Unnamed_385
Caption: run the final BubbleMap analysis, we used a total of 24 selected gene sets (**Supplementary Data 2**)

Genes (215): ABR ADAM19 ADAM28 ADAM9 ADGRE2 ADGRE3 ADGRL3 ADGRV1 ADORA2B AIM2 ANOS1 AP3S2 ATOH8 ATP2C1 ATP6V0E1 ATP6V1G3 ATRN BCL11B BCL3 BCL6 BICDL1 C1R C5AR1 CADM1 CALM1 CASP9 CBLB CCBE1 CCL4L2 CDC16 CEP170 CEP85 CFB CFP CHCHD5 CITED2 CLIC5 CMKLR1 COCH COL11A2 COL15A1 COL4A3 CORO1A CORO2B CSF3 CXCL1 CYLD CYP26B1 DAZAP2 DBH DDC DDIT3 DHRS4L2 DOCK1 DPP10 DUS4L DUSP18 ECE2 EDNRA EGFR ENDOG ENTREP1 EPPIN ERI3 FAM8A1 FBLN2 FCGR2B FDXR FHIT FOXF1 GBA2 GDE1 GFRA1 GNAO1 GPBP1 GREM1 GRHL2 GRN GSTP1 GTF2H4 GUCA1B H2AC8 HAND2 HBP1 HIVEP2 HNRNPA0 HOXD3 HPX HSD17B4 IFT57 IL17A IL1RN IL2 INAFM1 INHBA ITGA2 ITGA5 ITGBL1 ITSN1 KCNC2 KCNJ11 KRT13 KRTAP11-1 LAPTM4B LARS1 LCP2 LGALS3BP LOXL1 MAPK3 MCM6 MEF2A MFSD6 MINDY1 MMP9 MRPL15 MRPL45 MRPS18C MUC2 MX1 MYC MYO18B NCF1 NCOR1 NDST1 NDUFB7 NFIX NFKBID NLGN3 NONO NPM1 NSG2 NT5DC2 NUP54 ODAD3 PAK6 PALLD PAM16 PARP9 PCDHA8 PDGFRB PDHB PDZD7 PGAP6 PITPNC1 PLAT PLEKHG7 PLOD3 POLR2H PRKAR1A PSMA1 PSMF1 PTPN22 PUF60 PXK RAB23 RAB30 RAB5A RBMX2 REG3G RELL1 REM2 RPL8 RPS18 RPS19 RPS6KB1 RRP1 RSRC2 RTL8C SEC22A SEMA6D SERPINF1 SERPINF2 SH3BGRL SIGLEC7 SLC12A7 SLC22A31 SLC25A34 SLC26A11 SLC29A1 SLC3A2 SLC5A3 SMG6 SMPD1 SNURF SNX10 SOX11 SRC SSH2 ST6GAL1 ST6GALNAC6 STXBP3 SUCLG2 SYK TAB1 TARBP2 THSD1 TLN1 TLR7 TMEM141 TMEM164 TMOD3 TOR3A TPM2 TRAPPC3 TRIM22 TRIM44 TST UBE2N UBR5 UPB1 VPS28 WNT2 XPOT YWHAB ZNF165
Column: EMS117977-supplement-Supplementary_Data2.xlsx-6235_preselected_GeneSets-Unnamed_386
Caption: run the final BubbleMap analysis, we used a total of 24 selected gene sets (**Supplementary Data 2**)

Genes (212): ABLIM3 ACOT6 ACP5 ADAM8 ADAMTS4 ADIPOR1 ALDOB ARF6 ARFIP2 ARMCX6 ARPC2 ARPC4 ASB17 ASL ATP1B3 ATR AXL B3GAT1 BATF BDNF BMP6 C3 CABYR CADM1 CADPS2 CAPG CAST CCL19 CCNA2 CD34 CDC34 CENPM CHRNA9 CKAP4 CLK1 COL19A1 COL4A4 COX4I1 CPTP CSMD3 CSRP2 CYB561A3 CYP4B1 CYP7B1 DAD1 DCBLD1 DCBLD2 DCTN6 DCXR DIABLO DIAPH1 DMTF1 DOCK4 DVL2 EIF4E2 EIF4G3 ELK3 EMC8 EPN3 ERBB4 ERRFI1 F2RL3 FAM110A FAM163A FAM53B FES FGR FOXF2 FYN GABPB2 GALNT12 GDI1 GKN2 GOLGA1 GPR132 GPR65 GPRC5C GREM1 GRIA1 GSTO2 GUSB H4C4 HCLS1 HLA-DMB HSPA2 IFI6 IFIT3 IFITM2 IL17RB IL38 IL4R ITGA9 JAGN1 JARID2 JUP KCNK5 KCNMB2 KICS2 KLF7 KLHL33 LEMD3 LNPK MAOB MAP3K12 MCM7 MEGF11 METTL27 MMGT1 MRPL15 MRPS17 MTAP MUC20 MYL6B MYO1C NBL1 NCKAP1L NCOR2 NDFIP1 NFKBID NID2 NPHS2 NUDT19 OPRL1 OXA1L OXTR P3H2 PADI2 PCDHA9 PDCD4 PDE8A PDLIM2 PELO PHF1 PKD2L1 PLCXD3 PLEK2 PLTP POLR2H PSMD10 PTBP2 PTBP3 PYGO1 RAC1 RBM18 RCC1L RCN3 REEP4 RETREG3 RFTN1 RGS13 RIPK4 RNF43 RNH1 RPIA RPL27 RPL35A RPRD2 RPS6KA1 RPS6KB1 RRAGA RTN4RL1 SAMD7 SEC63 SERPINF2 SERPING1 SH2D1A SKA2 SLC11A2 SLC22A2 SLC24A5 SLC26A2 SLC5A5 SLC9A7 SNRPA1 SPATA13 SPRR1A ST8SIA1 STAC2 STMN2 SUFU SYBU SYT6 TAAR6 TAP1 TFAM THBD THBS1 THEM4 THOC1 TIE1 TNFAIP3 TNFRSF13B TPM1 TRAF1 TRAF3 TRIR TTLL1 UBAP1 UBE2O UPP1 UQCRC2 VANGL2 VIPR2 VMA21 VPREB3 WDR77 WEE1 WNK3 XPA ZDHHC24 ZNF511 ZP2
Column: EMS117977-supplement-Supplementary_Data2.xlsx-6235_preselected_GeneSets-Unnamed_387
Caption: run the final BubbleMap analysis, we used a total of 24 selected gene sets (**Supplementary Data 2**)

Genes (207): ACAN ACAP2 ADCY9 ADGRB2 ADH7 AIFM1 ANGEL1 ANXA6 ARHGAP1 ARID5B ARL15 ASCL1 ATG4D BACE2 BCL9 C4B C8orf33 CADM1 CALD1 CAMK2N2 CAPZA1 CBLL1 CCNA1 CCR1 CCR7 CD2 CD38 CDK19 CDKN2A CEPT1 CFHR1 CHRNA7 CHRNB4 CLDND1 CLSTN2 COL14A1 COL5A1 COL8A1 COLGALT2 COQ3 CREBBP CRYAB CSNK1A1L CST5 CTNNBIP1 CYC1 DDX17 DECR1 DTD2 DTX3L DUSP3 DUSP5 EIF4A1 ELMOD2 ESYT3 EYA1 FCGR2C FER FGD2 FGF1 FKBP1A FN1 FOXO1 FXYD6 FYB1 GABRA1 GALR3 GANAB GGTLC1 GLS2 GNB4 GNG2 GREM1 GTF2A1 H2AC25 HDAC6 HM13 HMCES HOXD12 HOXD4 HRAS HSD17B8 IL37 IL4I1 IRAK1 IRAK4 JAG1 KCNE5 KLF13 KRT8 LAMP5 LDLR LEF1 LEPROT LIN28B LRPPRC LSM4 LYPD1 MATK MREG MUC21 MYCL MYRIP NAA25 NAGLU NAPB NCAPD3 NCS1 NECTIN4 NOP58 NRIP1 NRP2 NSMAF NTRK2 NUDCD3 OPRPN OR2AT4 OTP OXTR PADI2 PAFAH1B1 PAK3 PDCD6 PDGFRA PDK3 PDLIM2 PKD2L1 PLA2G6 PLAT POLB POLR2B POLR3C POU6F1 PPP2R1B PRKCB PRMT7 PSMD13 PTGR1 PTPRR PTTG2 PYGO2 RAB30 RAB3B RAB3GAP2 RAF1 RAX RBM17 RBM39 RHAG RHOC RHOJ RORC RPS19 RS1 RUNX2 RYK SAFB SAR1B SEMA3A SEMA3E SERPING1 SLC11A1 SLC20A1 SLC25A1 SLC38A4 SLIRP SMIM26 SMYD5 SNAPC3 SNCG SNX24 SORL1 SPCS3 SPEF1 SRC SREBF2 STAP1 STX5 TAFA5 TAGAP TBK1 TBP TBXAS1 TGS1 THAP2 THEM6 THUMPD3 TIPE2 TM7SF2 TMSB4X TNFRSF4 TNKS TOMM20 TRIM26 TRIM32 TRIM46 TSPO TTYH1 TUSC2 TXNIP UNG VAV3 VEGFD XIRP1 YWHAG ZFAND4 ZNF395
Column: EMS117977-supplement-Supplementary_Data2.xlsx-6235_preselected_GeneSets-Unnamed_388
Caption: run the final BubbleMap analysis, we used a total of 24 selected gene sets (**Supplementary Data 2**)

Genes (207): AAGAB ABCA12 ABR ACTN3 ADAMTS2 ADORA3 AGPAT1 AKAP1 ALDH4A1 ANAPC2 ANKRD46 ANKRD49 AP2M1 AP3B1 AP4E1 APOH ARAP1 ARCN1 ASTN1 ATP11B ATP1A2 ATXN7L1 B2M BCKDHA BICDL1 BICDL2 C11orf87 C2 CACNA2D1 CARD19 CBLB CCL19 CCL21 CCNB1 CCR7 CD53 CD72 CDC14A CHAD CHMP4B CHN2 CHRNA7 CHST7 CNTF COPS3 CPOX CRYAA CTSS CX3CL1 CXADR CXCR5 DDX19A DHRS11 DLG2 DNAJC19 DNMT1 DNPH1 DOC2A ENDOG ERBB3 F2R FASN FBP2 FGR FNTA FOXP2 GOPC GOSR2 GOT1 GPR183 GPT2 GSTM2 GSTM4 HDAC5 HIF3A HLA-C HLA-DQA1 HMMR HNRNPA3 HOMER3 HRH1 HTR2A ICAM1 ID4 IFIT3 IFNA8 IGFBP5 IL6ST IQGAP1 IRAK3 ISG15 ITGA7 ITGAE JAGN1 KAT6A KCNS2 KIF13A KRTAP22-1 LILRA2 LMAN1 LMNA LONP2 LOXL2 LUM MAML2 MAS1 MCUB MLPH MOB1A MRPL52 MRPS2 MTIF2 MUC22 MYH7 NACC2 NAV3 NDUFB3 NDUFB6 NECAB2 NELL2 NEUROD6 NKAP NME7 NPAS4 NPFF NRDE2 NT5DC2 OAS3 PAK2 PCNA PCOLCE PDZD8 PEA15 PHYH PIGU PKP4 PLCL1 PLPBP POU3F2 PPM1K PPME1 PPP4C PSME1 PTGER3 PTPN6 RAB15 RAB29 RAB30 RAB33A RAB5B RBPJ RBX1 RFWD3 RPH3A RPIA RPS14 RPS6KC1 RTN3 SAFB SCG3 SCN9A SEMA4A SERPINA5 SERPINE1 SERPINH1 SFRP1 SFRP2 SGCB SHE SHROOM1 SLC5A8 SLCO1B1 SNRPA SNX27 SP3 SPACA3 SPRED2 SPTAN1 SRF SRSF2 STAT4 STOML2 STXBP2 SUPT16H TBX4 TERB1 TFDP1 THUMPD3 TIAM1 TIMCC TIMM22 TJP2 TLR4 TMEM258 TMEM50A TNFRSF1A TOMM22 TP53 TRMT10C TRPM2 TUBB4B UBE2M UNC93A VCAM1 YAF2 ZC3H6 ZKSCAN5
Column: EMS117977-supplement-Supplementary_Data2.xlsx-6235_preselected_GeneSets-Unnamed_389
Caption: run the final BubbleMap analysis, we used a total of 24 selected gene sets (**Supplementary Data 2**)

Genes (209): A2M AATF ACAD10 ACAD9 ACTBL2 ACTN2 ADO AGRN ANO1 ANO3 AP1G1 APOA1 APOC1 ARHGAP1 ARPC3 ASPH ATL2 ATM ATP6V1E1 B3GLCT BECN1 BLNK C2CD5 C5 C9orf72 CA2 CALM3 CCL23 CCN6 CCND2 CCR2 CD274 CD6 CD68 CDC7 CDKN2D CFAP73 CHKA CIRBP CKMT2 COL19A1 COL5A1 CSF1R CSRP1 CTSE CTSG CXCL6 CYC1 CYTH3 DAPP1 DCAF12L1 DCLRE1C DDX5 DENND1B DIMT1 DNMT3A EBNA1BP2 EFHD1 EFHD2 EMP3 ENDOU EPHX2 ERG28 EZHIP F8 FBN2 FCN2 FGFR2 FHL3 FTMT GABARAP GAL3ST3 GALNT12 GOLGA4 GPR135 GPX8 GRB2 GSTA3 GSTA4 GSTP1 HAND2 HAPSTR1 HAS2 HK1 HLA-DPA1 HLA-DQA2 HOOK3 HRH2 HUWE1 HYAL2 HYKK IFI27L1 IFITM2 IGF2BP1 IHH IL22RA1 IL5 IMPACT INF2 IQGAP1 IRAK1 KCNK15 KGD4 KLF8 KLHL3 KRTCAP2 LEPR LIPA LONP2 LYL1 MAP3K11 MAPK14 MED4 MICALL2 MRPS16 MTFR1L MUC3A MX2 NCKAP5 NEK7 NPHP4 NR4A1 NREP NRROS OAF PARP1 PCDHAC2 PCDHGA10 PCNA PDGFA PHYHD1 PIK3C3 PLAUR PLEKHA4 POLR2A POU2F1 PRDX1 PREX1 PRM2 PRR11 PSENEN PSME3 PSRC1 PTCH2 PTPRF PTTG1 PVR RAB14 RAB19 RAB22A RAB35 RCN3 RECK RELB RIGI RPL5 RPS5 RRAGC S100A6 SACK1H SCG5 SEC24A SEMA3B SEMA3E SERPINA10 SERPINI1 SFTPA2 SKIDA1 SLAMF1 SLC1A1 SLC26A6 SLC36A4 SNX18 SORL1 SPEF2 SPPL2B SRSF6 STAC STARD10 STK10 STX1A STX1B SURF1 SYNGR2 TARS2 THBS4 THEM4 THOC6 TJP2 TKT TMEM14C TMOD3 TMPRSS11E TNFSF18 TNXB TP53INP2 TRIM21 TRIM9 TRPC3 TSFM TSPAN4 TXNL4A UBTD2 UTP25 YWHAZ ZC3H6 ZFAND3 ZNF174 ZNF609
Column: EMS117977-supplement-Supplementary_Data2.xlsx-6235_preselected_GeneSets-Unnamed_390
Caption: run the final BubbleMap analysis, we used a total of 24 selected gene sets (**Supplementary Data 2**)

Genes (212): ABCG2 ACKR1 ADNP ADSS1 AKAP1 ANXA7 AOC3 ARHGEF11 ARL6 ATP12A ATP1A2 ATP6V0C ATP6V1H AVP BAK1 BAZ2B BRPF1 BTRC CA8 CABP1 CALM1 CBX1 CCR2 CD160 CD207 CD55 CDS1 CEBPB CHCHD7 CLCN5 CLDN1 CLEC7A COBL COL6A2 CORT COX7A1 CPE CPXM1 CREG1 CRYBG2 CSPG5 CYB561D2 CYP2E1 DDX17 DNAJA2 DNAJC28 DOCK11 DPH5 DTL DYNLT3 DZANK1 E2F3 ECE2 ECT2 EDNRA EHBP1L1 EIF4G2 ELOVL7 ENAH ENPP1 ENTR1 F2RL1 F3 FABP1 FAM170B FANCL FBXO31 FGFR1 FGFR4 FMN1 FOXP2 GAB2 GGA1 GHSR GMFB GPR153 GRID1 H2BC11 HEXB HLA-DRB1 HPS1 HSPA1A HSPD1 HTR1A ICMT IFITM2 IFT20 IFT54 IGSF3 INSR ITGB7 KIR2DL1 KLF10 KLF4 KLF8 KLK7 KMT2A KRT23 LCMT2 LGALS2 LMNTD1 LRP8 LRPAP1 LYN MAD1L1 MAP2K3 MAPK12 MAPK3 MCCC1 MCU MESP1 METAP1 MFAP4 MICAL2 MMP12 MTDH MTHFD2L MUC4 MUSK MYBPH MYD88 MYH3 MYO1B NALF1 NFATC3 NLRP1 NLRP6 NPEPPS NR4A3 NRK OCIAD1 ODAD2 OGFRL1 PARP9 PCDHA2 PCDHAC1 PDGFA PDHB PDLIM1 PIK3R6 PLA2G6 PLCB1 PLCB2 POU5F1 PPP1R11 PRKAR1A PRMT7 PRODH2 PTPN22 PUM2 R3HDM4 RC3H2 RHEB RITA1 RMND5A RPS15A RUNX1 S100A8 S100G S1PR4 SARAF SEC23IP SEMA4F SENP6 SERPINE1 SERPINF2 SERPINI2 SH3BP1 SLC25A10 SLC38A1 SLC6A6 SLC9A1 SLFN11 SMIM14 SMPD3 SNCG SPHK1 SQSTM1 SRC SRPX STC1 STRBP SUCLA2 TBL1XR1 TEX12 TIMM23 TIMM9 TMEM109 TMEM126B TMEM38A TMTC3 TNFRSF11A TNFRSF19 TNFRSF1A TNRC6B TRAPPC14 TREML1 TRPC6 TRPM8 TSHR TUBA1A TWIST2 UBA2 UBE2E3 UBQLN1 USP17L2 WDPCP WDR55 WIPF1 XPR1 YES1 ZFP64
Column: EMS117977-supplement-Supplementary_Data2.xlsx-6235_preselected_GeneSets-Unnamed_391
Caption: run the final BubbleMap analysis, we used a total of 24 selected gene sets (**Supplementary Data 2**)

Genes (211): ABCC4 ACKR3 ACO2 ACP2 ADAMTS12 ADAMTS6 ADCYAP1 ADORA1 AFAP1L1 AKTIP ANKMY2 ANP32B ANXA2 ATG5 ATP6V0E2 ATP6V1B2 ATP6V1F BATF3 BIRC2 BLM BLOC1S1 CALCB CARS2 CARTPT CBX7 CCDC82 CCND3 CCNG1 CCNYL1 CCR2 CCR7 CD1D CD209 CD22 CD27 CD36 CD40LG CDK1 CDK18 CHPT1 CHTOP CLDN4 CLEC7A COL3A1 CPAMD8 CPSF3 CRY2 CSAD CTSZ CYB561D2 CYGB CYRIA DAW1 DCK DCTPP1 DDAH1 DHFR DLGAP1 DMD DNAJC5B DTD1 DYNC1I1 EEF1A1 EEF1AKMT1 EEF1B2 EHD3 F2RL1 FAM167A FAM81A FAM91A1 FASTKD4 FCGBP FGD5 FGD6 FSTL1 FUT8 FYN GADD45G GALR2 GASK1B GDE1 GMFG GNG4 GPER1 GPR37L1 GPRASP3 GSTT1 GUCA1A H2AC11 HPN HPSE2 HTR1B ID2 IL13 IL17RD IL1B IL2RG INTU ITGA7 ITGB8 ITM2B KCNQ2 KPNA4 KRT17 KRT20 KRT73 LAMB1 LAMP5 LIN28A LOXL1 LRRC59 LTBP4 LY75 MAOB MDH1 MGAT4A MIEF2 MRPS7 MSH6 MUC5AC MYEOV MYH11 NECTIN3 NOTCH4 NPM1 NSG2 NSMCE3 NUP98 PCDHA3 PCSK9 PHF20 PIGV PIK3CD PLCD1 PLEK2 PLPP2 PLSCR1 PMM2 PPA1 PPP2R2A PRDM1 PRDX4 PRKCE PTGER3 PTGR1 PTK2B RAB17 RAB31 RAC1 RAC2 RBFOX1 RFK RILP RIPK1 RPA4 RPRD2 RPS4X RRAGC SALL3 SAT1 SAYSD1 SBNO2 SCAMP1 SEC11A SERPINB4 SEZ6L SEZ6L2 SGPL1 SLC17A8 SLC24A1 SLC25A19 SLC26A3 SLC2A3 SLC2A9 SLC34A1 SLC35A1 SLC39A10 SLC7A11 SLC9A1 SLPI SMAD3 SNRNP70 SNRPD1 SREBF2 ST3GAL5 STBD1 STOM SUCO SUSD1 SYNGAP1 TBC1D9 TBCD TEAD2 THEM5 TLR1 TLR4 TMSB15B TNFRSF10B TNFRSF11A TNRC6A TOMM7 TRIM25 TRPM4 TSLIG1 TSPAN6 TUBA4A UBASH3B UBE2N VPS25 WNK4 ZNF426
Column: EMS117977-supplement-Supplementary_Data2.xlsx-6235_preselected_GeneSets-Unnamed_392
Caption: run the final BubbleMap analysis, we used a total of 24 selected gene sets (**Supplementary Data 2**)

Genes (210): AASS ACER2 ACTA2 ACTN3 ADCY3 AIFM1 AKAP14 AKT3 ALDH1L1 ALDH4A1 AP1S3 APEX1 APOBEC3A APOL3 APP ARG2 ATF4 BATF BET1 BNIP2 BSND CACNA1S CCDC60 CCN2 CCNG2 CCR3 CDC14A CDC42 CDH11 CDK16 CEP55 CHGB CHL1 CHMP4C CHST4 CIAPIN1 CIITA CISH CLEC4D CLPX CLU CNR1 COL6A5 COLEC12 CREB3 CRKL CTSS CXCR5 CYSLTR2 DEGS1 DIAPH1 DLC1 DNAAF19 DNAJC8 DSP EDNRA ELANE ELAVL1 EN2 ERG F2RL2 F7 FARP2 FAS FAT4 FERMT2 FLII FOXP2 FZD7 GAB2 GCAT GDF2 GRID2 GRK3 GSPT1 H2BC11 HADHB HCAR3 HDGFL3 HLA-DRB4 HMGA1 HOOK1 HPCAL4 HS3ST6 HSD17B10 HTR1D IL27RA IL33 ITGA2B JAK3 JARID2 JCHAIN KCNC3 KLF9 KPNA2 LBX1 LGR4 LPCAT2 LRP1 LRRC20 LTA4H LTB4R2 MADD MAP3K5 MCL1 MEAF6 MMRN2 MMUT MORF4L1 MPP7 MRPL2 MRPS21 MRPS31 MUC5B NDUFV1 NFAM1 NOX3 NR1H4 NRP2 OSBPL7 OSBPL9 PAIP1 PAQR9 PCDHA4 PDE8B PGBD5 PHF21B PI3 PIF1 PILRB PLCG2 PLD1 PLPBP PLXNB3 PPARD PPP2R1A PRKAR1B PRKG1 PSD PTPRC RAB30 RAD54L RARG RCC2 RGS16 RPL18A RPL22 RSPO4 SARNP SAT1 SCARB1 SEL1L3 SEMA6B SERPINE1 SFMBT1 SGTB SHROOM2 SIN3B SIRPA SLAIN1 SLC16A6 SLC25A32 SLC25A6 SLC4A10 SMAD3 SMAP2 SMDT1 SMS SNAP47 SNX5 SPA17 SPAM1 SPATA6 STXBP5L SUGCT SWAP70 SYNCRIP TCEAL1 TCF7 TENT5A TFAP4 TGFB3 THYN1 TIMM10B TIMP3 TMBIM6 TMC2 TMC8 TMEM203 TMEM91 TNFAIP2 TNNT1 TNR TRAPPC2L TRMT9B TSC2 TSC22D1 UBE2A UBL5 USP18 VAMP2 VARS1 VLDLR WNT1 XRCC3 YPEL5 ZAP70 ZBTB11 ZDHHC20 ZNF277
Column: EMS117977-supplement-Supplementary_Data2.xlsx-6235_preselected_GeneSets-Unnamed_393
Caption: run the final BubbleMap analysis, we used a total of 24 selected gene sets (**Supplementary Data 2**)

Genes (211): ACE ADAT1 ADCY2 ADGRE2 ADM ADRB2 AKNA AMBN ANXA5 APP ARG2 ARRB1 ARRDC3 ASIC2 ATP5F1C ATP5MC2 AVPI1 BAHD1 BATF3 BCL2 BCL7A BDH2 BECN1 BIRC7 BMP6 BOK BTN3A3 C1QBP CACNA2D4 CAST CCDC18 CCK CCL21 CCNE1 CCR4 CCT8L2 CD109 CD300LG CDC42EP3 CDHR5 CHMP2A CLDN11 COL6A1 CORO1A CYFIP2 CYP1A2 DEFB121 DENND2D DNAH10 DNAJA2 DNAJC27 DOHH DPT DRD5 DTL DTNA EIF2AK2 ELANE ELMO2 EMC6 EPHA7 ERP29 FAS FASTK FKBP1B FOXD1 FZD7 GATA2 GCNT2 GDI1 GGT7 GNA15 GPR141 GPX4 GREM1 GTPBP2 GULP1 GZMA H2AZ2 HECTD2 HEG1 HIPK1 HK2 HLA-B HLA-DQA2 HMGCS1 HOXA6 HOXC6 HPD HRNR HSPA14 HTR1E HUS1 IFIT3 IGL IL1R2 IL21R IRF2 IRF6 ISG15 ISG20 ITGA1 ITK JRK KATNA1 KCNJ11 KCNJ14 KLHL20 KLRG1 KNTC1 KPNA1 KRT4 KRT8 LAMTOR3 LHX3 LYRM1 MAP1B MED1 MED24 MEF2A MEN1 MEOX2 MFGE8 MGARP MIMS2 MOB4 MORC3 MPC2 MTTP MUC20 MUC6 NDFIP2 NKX2-1 NONO NR1D1 OXCT1 PALS1 PAN3 PAPOLA PCDHA4 PCDHA6 PCYOX1 PDSS2 PFKFB3 PLCH2 PLEKHA1 PNMA1 PNRC1 POLR2J PPP1R1A PRB1 PRKCQ PTPN11 QTRT1 RAMP3 RAPGEF4 RASGEF1B REEP4 RPS6 RRAS S100A4 SAA2 SAC3D1 SCARB2 SCN7A SCUBE2 SETD2 SF3A3 SIGIRR SIRT5 SLA2 SLC22A17 SLC25A28 SLC7A1 SMAD1 SMAD4 SNCAIP ST14 ST6GALNAC4 STARD13 STRN3 STX4 SYVN1 TAAR9 TAC1 TAGLN2 TCEAL7 TFAP4 TGFB2 THBD TMEM47 TMOD1 TP53BP1 TRAPPC2L TSC22D1 TSPYL5 TYW1 U2AF1L4 UBA52 UBR3 UFL1 UGCG VAMP8 VIL1 VIP WLS WNT3 YPEL2 ZAP70 ZNF385C ZNF43
Column: EMS117977-supplement-Supplementary_Data2.xlsx-6235_preselected_GeneSets-Unnamed_394
Caption: run the final BubbleMap analysis, we used a total of 24 selected gene sets (**Supplementary Data 2**)

Genes (211): ACTB ACTR3 ADGRA2 ADGRF3 ADRA1A ADRA1D AGFG1 AGTPBP1 AP4E1 AQP11 ARCN1 ARF6 ARHGAP4 ARHGEF17 AS3MT ATG4D ATP8B3 AVPI1 BLMH BLOC1S4 BMF BMPR1A C1QL4 C3orf38 CALR CAVIN1 CCKAR CCL21 CCNH CCNT2 CD28 CDC16 CDH2 CDK2AP1 CETN3 CHAD CHRNA5 CIITA CLASP1 CLPTM1 CLSTN1 CNN1 CNTLN COMMD5 COPS7A CR1 CSF2RB CXCL11 CYC1 DBN1 DENND1B DLD DLX1 DUSP3 DVL3 ECI1 EEPD1 EFNB3 EGFR EIF4EBP1 EMILIN3 ERICH6 ETNK1 EVA1C FANCA FERRY3 FIRRM FTL FXYD1 G6PC1 G6PD GAS6 GEMIN4 GLG1 GNG3 GPX7 GRB10 HCN2 HIF1A HOMER1 HOXA10 HOXB1 HPS4 HSBP1 HTR1F IARS1 IDH2 IER3 IFNAR1 IFNB1 IFNK IGF2BP3 IKZF2 IL15 INMT IRF3 IST1 KCNA5 KDR KRT5 L1TD1 LAMP1 LBP LENG9 LTB4R LYPD1 MCAM MCEE MICALL1 MIGA2 MLLT3 MMP2 MRPL18 MTPN MUC7 MYO1G NAP1L4 NCF1 NDRG4 NFATC1 NFE2 NOP2 NPC1 OPRM1 PARP8 PCDHA5 PCDHGA7 PCK2 PDE1A PDGFA PDGFB PIK3CB PIWIL1 PLA2G1B PLAU PLD3 PLPP2 PLSCR1 PLXND1 PPFIA4 PPP1R15A PPP3CC PRC1 PRKN PSMB4 PSMD11 PTGIR RAB6A RAC2 RANBP1 RARA RASGEF1B RBM24 RBP4 RFX1 RGMA RPA2 RPS6KA3 RPS6KA5 RUFY3 RWDD4 SBF2 SCAF1 SCIMP SCRIB SERPINE1 SFN SLAMF6 SLC10A1 SLC25A14 SLC25A25 SLC66A1 SLC8A1 SLC9A6 SMIM7 SNAP29 SNTG1 SOCS5 SOX5 SPNS1 SRGAP3 STK4 STXBP1 SULF1 SV2A SYNC SYT4 TCP11L2 TIMM8B TIMM9 TK2 TKFC TMEM150A TMOD3 TNIP3 TOM1L2 TUBA1A TUBB6 UAP1L1 ULK1 UPP1 UQCC3 UQCRC1 USP20 UTS2 VEZF1 VSIR XCL1 YWHAQ ZMYM6 ZNF474
Column: EMS117977-supplement-Supplementary_Data2.xlsx-6235_preselected_GeneSets-Unnamed_395
Caption: run the final BubbleMap analysis, we used a total of 24 selected gene sets (**Supplementary Data 2**)

Paper: PMC7610367 (part 21 of 42)
